Paper: PMC1794545
Gene lists read by software from the paper's tables and supplementary files (Rummagene). Names were converted to human gene symbols, whatever the organism studied; row order is not kept.

Column: gb-2006-7-9-r80-S1.xls-Total_protein-Gene_Symbol
Caption: Excel file containing a list of identified proteins in each experiment (Additional data file **1**)  Additional data file 1An Excel file containing a list of identified proteins in each experiment. The spreadsheet consists of 15 worksheets containing respective proteins  Click here for file
Genes (1330): A2M A2ML1 ABCB1 ABHD14B ABI3BP ACADM ACE ACE2 ACO1 ACO2 ACP2 ACP3 ACTB ACTG1 ACTN1 ACTN4 ACTR2 ACTR3 ACVR1B ACY1 ACY3 ADAM9 ADAMDEC1 ADAMTS1 ADAMTSL4 ADGRE2 ADGRF4 ADGRG1 ADGRL1 ADH5 ADM AFM AGA AGRN AGT AHCY AHNAK AHSG AK1 AKR1A1 AKR1B1 AKR1B10 AKR1C1 AKR1C3 AKR7A2 ALAD ALB ALDH1A1 ALDH1L1 ALDH7A1 ALDH8A1 ALDH9A1 ALDOA ALDOB ALPL AMBP AMPH AMY1C AMY2A ANG ANGPTL2 ANGPTL6 ANPEP ANTXR1 ANXA1 ANXA11 ANXA2 ANXA3 ANXA4 ANXA5 ANXA6 ANXA7 AOX1 APCS APEH APLP2 APOA2 APOA4 APOC1 APOC2 APOD APOE APOF APOH APOM APP APRT AQP1 AQP2 AQP7 ARF1 ARF3 ARF4 ARF5 ARF6 ARG1 ARHGDIA ARHGDIB ARL3 ARL8B ARPC3 ARPC4 ARSA ARSB ARSF ART3 ASAH1 ASGR1 ASGR2 ASRGL1 ASS1 ATOX1 ATP1A1 ATP1B1 ATP5F1A ATP5F1B ATP5MC3 ATP6AP1 ATP6AP2 ATP6V0A4 ATP6V1A ATP6V1B1 ATP6V1C1 ATP6V1E1 ATP6V1G1 ATP6V1H ATRN AXL AZGP1 AZU1 B2M B3GNT6 B4GALT1 BAMBI BANF1 BASP1 BBOX1 BBS1 BCAM BCAN BCHE BDH2 BGN BHMT BHMT2 BID BKGD BLMH BLVRB BMPR2 BPI BPIFB2 BPNT1 BROX BSG BST1 BTD BTLA BTN2A1 BTN2A2 C11orf52 C1R C1RL C1S C3 C3AR1 C4A C4B C5 C6 C6orf120 C7 C8B C8G C9 CA1 CA2 CA4 CAB39 CACNA2D1 CADM1 CADM3 CADM4 CALB1 CALB2 CALCA CALM2 CALML3 CALML5 CALR CAMP CAND1 CANT1 CAP1 CAPG CAPN1 CAPN5 CAPN7 CAPNS1 CAPS CAPZA2 CAPZB CASP14 CAT CBR1 CCDC88B CCN1 CCN2 CCN5 CD109 CD14 CD160 CD163 CD177 CD209 CD248 CD27 CD276 CD2AP CD300A CD300E CD300LG CD320 CD33 CD40 CD44 CD55 CD58 CD59 CD5L CD63 CD7 CD74 CD81 CD83 CD84 CD9 CD93 CD99 CD99L2 CDC42 CDH1 CDH11 CDH13 CDH15 CDH16 CDH17 CDH19 CDH2 CDH3 CDH6 CDHR2 CDHR5 CEACAM1 CEACAM5 CEACAM6 CEACAM8 CEL CETP CFB CFD CFH CFHR1 CFI CFL1 CFL2 CHGA CHGB CHI3L1 CHL1 CHMP1A CHMP1B CHMP2A CHMP2B CHMP4B CHMP5 CHODL CILP CILP2 CKB CLEC14A CLEC3B CLEC4G CLEC5A CLEC7A CLIC1 CLMP CLN5 CLPS CLSTN1 CLSTN3 CLTRN CLU CMPK1 CNDP2 CNNM3 CNP CNTFR CNTN1 CNTN2 COCH COL12A1 COL14A1 COL15A1 COL18A1 COL1A1 COL1A2 COL3A1 COL4A1 COL4A2 COL4A5 COL5A2 COL5A3 COL6A1 COL6A2 COL6A3 COL7A1 COLEC12 COMP COMT COPB2 COTL1 CP CPE CPM CPN2 CPNE3 CPNE8 CPQ CPVL CR1 CRABP2 CRB2 CREB3L3 CREG1 CRISP3 CRISPLD1 CRISPLD2 CRNN CRYAA CRYAB CRYGD CRYL1 CRYM CRYZ CS CSF1 CSF1R CSPG4 CSPG5 CST2 CST3 CST4 CST5 CST6 CSTA CSTB CTBS CTSA CTSB CTSC CTSD CTSF CTSH CTSL CTSZ CTTN CUBN CUTA CX3CL1 CXCL12 CXCR2 CYB561 CYCS CYSTM1 DAG1 DBI DCD DCHS1 DCTN2 DCXR DDAH1 DDAH2 DDC DDR1 DDR2 DDT DECR1 DEFA1 DEFA6 DEFB1 DLK1 DLK2 DLST DMBT1 DMKN DNASE1 DNASE1L1 DNASE2 DNER DNPH1 DPEP1 DPP4 DPP7 DPT DPYS DPYSL3 DSC2 DSC3 DSG1 DSG2 DSG4 DSP DSTN EDN3 EDNRB EEF1A1 EEF1A2 EEF2 EFCAB14 EFEMP1 EFEMP2 EFHD1 EFNA1 EFNA5 EFNB1 EGF EHD1 EIF4A3 EIF4EBP2 EIF5A2 EIF6 ELANE EMCN ENDOD1 ENG ENO1 ENPEP ENPP2 ENPP4 ENPP6 ENPP7 EPCAM EPDR1 EPHA1 EPHA7 EPHB2 EPHB3 EPHB4 EPHB6 EPHX2 EPS8 EPS8L2 ERAP1 ERMAP ERO1A ERP44 ESAM ESD EXTL2 EZR F11R F12 F2 F5 F7 FABP1 FABP2 FABP3 FABP4 FABP5 FAH FAM151A FAM171A1 FAM174A FAM3B FAM3C FASN FAT4 FBLN1 FBLN2 FBLN5 FBN1 FBP1 FBXO15 FCER2 FCGBP FCGR3A FCGR3B FCMR FCN2 FGA FGFR1 FGFR2 FGG FGL2 FKBP1A FLG FLNA FLNB FLNC FLOT1 FLOT2 FLRT1 FLRT2 FLRT3 FMOD FN1 FOLH1 FOLR1 FREM2 FRK FRRS1 FSHB FSTL1 FTH1 FTL FUCA1 FUCA2 FXYD2 FZD1 FZD2 FZD4 G6PD GAA GALC GALM GALNS GAPDH GAS1 GAS6 GASK1B GATD1 GATM GBA1 GC GCHFR GCSH GDA GDF15 GDI1 GDI2 GFRA3 GGCT GGH GGT1 GGT6 GINM1 GLA GLB1 GLG1 GLIPR2 GLO1 GLOD4 GLRX GLTP GLUL GM2A GNA11 GNA13 GNA14 GNAI1 GNAI2 GNAI3 GNAQ GNAS GNB1 GNB2 GNG12 GNG5 GNG7 GNS GOLIM4 GOLM1 GOT1 GOT2 GP1BA GP5 GP6 GPA33 GPC1 GPC3 GPC4 GPD1 GPI GPNMB GPR180 GPRC5A GPRC5B GPRC5C GPT GPX3 GPX4 GRHPR GRN GSN GSR GSS GSTA2 GSTM2 GSTM3 GSTO1 GSTP1 GUCA2A GUCA2B GUSB GYPC H1-5 H2AC18 H2AZ2 H3C1 H4C14 HAAO HAMP HBA2 HBB HBD HBEGF HBG1 HBM HEBP1 HEBP2 HEG1 HEXA HEXB HGD HGFAC HK3 HLA-A HMCN1 HMCN2 HNRNPC HNRNPM HP HPD HPGD HPN HPRT1 HPX HRAS HRC HRG HRNR HSP90AA1 HSP90AB1 HSP90B1 HSPA1B HSPA4 HSPA5 HSPA8 HSPB1 HSPE1 HSPG2 HTRA3 HYAL1 ICAM1 ICAM2 ICOSLG IDH1 IDH2 IDS IFI30 IFITM1 IFITM2 IFT25 IGF1 IGF2 IGF2R IGFALS IGFBP2 IGFBP3 IGFBP5 IGFBP6 IGFBP7 IGLL1 IGSF8 IL10RB IL18BP IL1R2 IL1RAP IL1RN IL2RA IL2RB IL4R IL6R IL6ST INHBB IQGAP1 ISLR ITFG1 ITIH1 ITIH2 ITIH4 ITIH5 ITM2B JAML JCHAIN JSRP1 JUP KCNE3 KCNE5 KDELR2 KHK KIAA1549 KIF12 KIRREL1 KLK11 KLK13 KLK3 KLRK1 KNG1 KPNB1 KPRP KREMEN1 KRT1 KRT17 L1CAM LAIR1 LAIR2 LAMA4 LAMA5 LAMB2 LAMC1 LAMP1 LAMP2 LAP3 LAYN LCAT LCN1 LCN2 LCP1 LDHA LDHB LDLR LEAP2 LFNG LGALS1 LGALS3 LGALS3BP LGALS7 LGALS9 LGMN LILRA5 LILRB4 LINGO1 LMAN2 LMNA LPA LRG1 LRP1 LRP10 LRP2 LRP3 LRRC15 LRRC19 LRRC25 LRRN4 LTBP1 LTBP2 LTBP3 LTBP4 LTF LUM LXN LY6D LY6H LYNX1 LYPD1 LYPD2 LYPD3 LYPLA1 LYVE1 LYZ MADCAM1 MAG MAN1A1 MAN1C1 MAN2A1 MAN2A2 MAN2B1 MAN2B2 MANBA MAPK1IP1L MARCKS MASP2 MATN4 MCAM MDH1 MDH2 MEGF8 MELTF MEP1A MEPE MFAP4 MGAM MGAT5 MIEN1 MIF MINPP1 MLEC MLLT11 MLN MME MMP2 MMP7 MMP9 MMRN1 MMRN2 MOCS2 MPO MPST MRC1 MRC2 MSLN MSMB MSN MSRA MST1 MTPN MUC1 MUC20 MUC5B MUC6 MUCL1 MXRA8 MYDGF MYH9 MYL6B MYLK MYO1C MYOC NAAA NAGA NAGLU NAP1L4 NAPRT NAPSA NBL1 NCAM1 NCAM2 NCAN NCMAP NCR3LG1 NCSTN NECTIN1 NECTIN2 NECTIN3 NECTIN4 NEDD8 NEGR1 NENF NEO1 NEU1 NFASC NGFR NHERF1 NID1 NIT2 NME1-NME2 NOMO1 NOTCH1 NOTCH3 NPC2 NPEPPS NPR3 NPTN NPTXR NQO2 NRAS NRCAM NRXN1 NRXN3 NSFL1C NT5C NUCB1 NUDT1 NUTF2 OAF OGN OLA1 OLFM4 OLR1 OMD OPCML ORM1 ORM2 OSCAR OSTN P4HB PACSIN2 PAM PAPPA2 PARK7 PAXX PBLD PCBD1 PCDH1 PCDH12 PCDH9 PCDHGC3 PCOLCE PCOLCE2 PCSK1N PCYOX1 PDCD10 PDCD1LG2 PDCD6 PDCD6IP PDGFA PDGFB PDGFRB PDIA3 PDIA6 PDXK PDZK1IP1 PEBP1 PEBP4 PECAM1 PEF1 PENK PEPD PFKP PFN1 PFN2 PGA5 PGAM1 PGAM2 PGC PGD PGK1 PGLS PGLYRP1 PGLYRP2 PGRMC1 PHPT1 PI15 PI16 PI3 PIGR PIP PKHD1 PKLR PKM PLA2G15 PLAT PLAU PLAUR PLD3 PLG PLOD3 PLS3 PLSCR1 PLXDC1 PLXDC2 PLXNB1 PLXND1 PNPO PODXL POMC PPA1 PPIA PPIB PPIC PPP1R7 PPT1 PPT2 PRADC1 PRAP1 PRCP PRDX1 PRDX2 PRDX3 PRDX5 PRDX6 PRG2 PRG4 PRKCSH PRNP PROCR PROM1 PROM2 PROZ PRRX1 PRSS1 PRSS2 PRSS8 PRTN3 PSAP PSAT1 PSCA PSMA2 PSMA3 PSMA6 PSMA7 PSMB1 PSMB2 PSMB3 PSMB4 PSMB5 PSMB6 PSORS1C2 PSTPIP1 PTGDS PTGER3 PTGR1 PTK7 PTPRD PTPRF PTPRG PTPRJ PTPRK PTPRM PTPRN PTPRO PTPRS PTTG1IP PVALB PVR PYGB QDPR QPCT QPRT QSOX1 RAB10 RAB11B RAB13 RAB14 RAB1A RAB1B RAB21 RAB25 RAB27A RAB27B RAB2A RAB3A RAB3B RAB3D RAB5A RAB5B RAB5C RAB8A RAC1 RALB RAMP3 RAN RAP1B RAP2B RAP2C RARRES1 RARRES2 RBP4 RBP5 RCN3 RDX RECK REG1A RELT RENBP RETN RFNG RHCG RHOA RHOB RHOC RHOG RIDA RNASE1 RNASE2 RNASE3 RNASE4 RNASET2 RNF13 RNF149 RNH1 ROBO4 ROR1 ROR2 RPL12 RPL30 RPS27A RPS3 RPS9 RRAS2 RTN4 RTN4R RTN4RL1 RTN4RL2 S100A11 S100A12 S100A13 S100A2 S100A4 S100A6 S100A7 S100A8 S100A9 S100P SAA4 SAMM50 SCARB2 SCGB1A1 SCGB1D2 SCNN1A SCNN1G SCPEP1 SCRN2 SCUBE2 SDC1 SDC4 SDCBP SDF4 SDK1 SECTM1 SELENBP1 SELENOS SEMA4B SEMA5A SEMG1 SEMG2 SERPINA1 SERPINA3 SERPINA4 SERPINA5 SERPINA6 SERPINA7 SERPINB1 SERPINB12 SERPINB13 SERPINB3 SERPINB4 SERPINB5 SERPINB6 SERPINC1 SERPIND1 SERPINE2 SERPINF1 SERPINF2 SERPING1 SERPINI1 SEZ6L SEZ6L2 SFN SFRP4 SGCA SGSH SH3BGRL SH3BGRL2 SH3BGRL3 SHBG SHISA2 SHISA5 SHMT1 SHROOM3 SIAE SIRPA SIRPB1 SIRPB2 SKP1 SLC12A1 SLC12A2 SLC12A3 SLC24A2 SLC28A1 SLC2A5 SLC36A2 SLC39A4 SLC3A1 SLC3A2 SLC44A2 SLC44A4 SLC6A19 SLC8A1 SLC8A2 SLIT2 SLITRK1 SLPI SLURP1 SMO SMPD1 SMR3B SNF8 SOD1 SOD2 SOD3 SORD SORL1 SORT1 SPARCL1 SPINK1 SPINK5 SPINT1 SPINT2 SPP1 SPPL2A SPR SPRR1A SPRR1B SPRR2G SPRR3 SPTAN1 SRI SST ST13 ST6GAL2 STAB2 STC1 STEAP4 STK24 STOM SULF2 SUSD2 SUSD5 TAC3 TACSTD2 TAF10 TAGLN2 TALDO1 TBCA TCN2 TENM4 TF TFF1 TFF2 TFF3 TFPI TFR2 TGFBR1 TGFBR3 TGM3 TGOLN2 THBD THBS1 THBS2 THBS4 THY1 TIMP1 TIMP2 TINAG TINAGL1 TKFC TKT TLN1 TMBIM1 TMED7 TMEM106A TMEM132A TMEM176B TMEM25 TMEM256 TMEM273 TMPRSS2 TMSB10 TNC TNFRSF12A TNFRSF14 TNFRSF17 TNFRSF19 TNFRSF1A TNFRSF1B TNR TNXB TOLLIP TP53I3 TPI1 TPP1 TREH TRHDE TSG101 TSPAN1 TSPAN3 TTN TTR TTYH3 TUBA1C TUBB4B TWSG1 TXN TXNDC17 TXNDC5 U2AF1L4 UBA1 UBA52 UBE2L3 UBE2N UBE2V2 UBQLN2 UEVLD UGDH UMOD UNC5B UNC5C UPK1A UPK2 USP5 VAMP2 VAMP8 VASN VAT1 VCAM1 VCAN VCL VCP VDAC1 VGF VMO1 VNN1 VPS25 VPS28 VPS37B VPS37D VPS4A VPS4B VSIG4 VTA1 VTCN1 VTN VWA1 VWF WFDC2 XPNPEP2 XYLT1 XYLT2 YBX3 YIPF3 YWHAB YWHAE YWHAG YWHAQ YWHAZ ZFPL1
